Paper: PMC8377489
Gene lists read by software from the paper's tables and supplementary files (Rummagene). Names were converted to human gene symbols, whatever the organism studied; row order is not kept.

Column: mmc7.docx-2-Gene; main.nxml--Gene
Caption: Multimedia component 7
Genes (8): GCNT1, ADGRG6, COL6A3, RCOR2, IL1B, ADAMTS18, CES3, GPRIN3

Column: mmc7.docx-3-Gene_Symbol
Caption: Multimedia component 7
Genes (38): ACSL3, IPO5, SLITRK4, GABRA2, COL6A3, ECHDC1, SC5D, BBS10, ASB2, TM9SF2, IRAG1, IL1B, RTN4, RCOR2, SEPTIN10, CEP250, PGAP1, AKAP11, MCHR2, SBNO1, VLDLR, C11orf87, CES3, MARCHF6, ADAMTS18, CCBE1, MAL2, ZNF577, BORCS7, AMN1, MBTPS2, ADGRG6, GPRIN3, KDM6B, PDLIM7, GCNT1, ZBTB10, PHLDA1
